Paper: PMC9886283 (part 44 of 238)
Gene lists read by software from the paper's tables and supplementary files (Rummagene). Names were converted to human gene symbols, whatever the organism studied; row order is not kept.

Column: Table1.XLSX-target_module_up_symbol-Unnamed_219
Caption: Click here for additional data file
Genes (2449): A4GALT AASDHPPT ABCA1 ABCA7 ABCC9 ABCD1 ABCD2 ABCE1 ABCF1 ABCG1 ABHD10 ABHD17B ABHD2 ABHD4 ABHD5 ABHD6 ABI1 ACAA1 ACAT1 ACKR4 ACLY ACOT7 ACOT8 ACOX3 ACP2 ACP5 ACSL1 ACTR3B ACYP1 ADA ADAM10 ADAM11 ADAMTS1 ADAMTS3 ADAMTS6 ADAMTSL2 ADAP2 ADAT1 ADCY1 ADCY3 ADD1 ADGRB2 ADGRB3 ADGRE5 ADORA1 ADORA2B ADPGK ADRM1 AFF4 AFG3L2 AGA AGPAT4 AGR2 AGRN AHCYL1 AHNAK AHR AIMP2 AJAP1 AK4 AK5 AKAP6 AKAP7 AKAP8 AKAP8L AKIRIN1 AKR7A2 AKR7A3 AKT1 AKTIP ALAD ALDH18A1 ALDH1A2 ALDH1B1 ALDOC ALG3 ALG5 ALKBH4 ALPK1 AMD1 AMDHD2 AMFR AMOT AMPD2 AMT ANAPC13 ANAPC15 ANGPT2 ANGPTL2 ANKLE2 ANKMY2 ANKRA2 ANKRD10 ANKRD2 ANKRD26 ANKRD36 ANKRD46 ANKRD6 ANKS1A ANKZF1 ANO10 ANO2 ANO3 ANP32B ANTKMT AP1B1 AP2A2 AP2M1 AP3B2 AP3D1 AP3M2 AP4E1 AP5Z1 APBA2 APBB1 APBB2 APEH APLP1 APOBR APOE APOL1 APOL2 APOL6 APRT AQP1 AQP7 AR ARAP2 ARAP3 ARC ARF1 ARFGAP3 ARGLU1 ARHGAP44 ARHGEF15 ARHGEF2 ARID4B ARID5B ARIH2 ARK2N ARL15 ARL2 ARL2BP ARL4A ARL4C ARL6IP1 ARL6IP4 ARMC1 ARMCX3 ARMCX4 ARMCX6 ARMH3 ARNT ARPC1A ARPC1B ARPC3 ARPC5L ARSA ARSD ARVCF ASAH1 ASB7 ASB8 ASB9 ASCC3 ASGR1 ASH1L ASNSD1 ASPN ASXL2 ATAD2 ATAD2B ATF1 ATF3 ATF4 ATF6 ATG2A ATG4B ATIC ATMIN ATP11A ATP13A1 ATP13A3 ATP1B3 ATP2A3 ATP5MG ATP6V0B ATP6V0E2 ATP6V1B2 ATP6V1C1 ATP7A ATR ATRAID ATRX AURKAIP1 AVPI1 AVPR1A B3GALNT1 B3GAT3 B4GALNT1 B4GAT1 BACE1 BACE2 BACH1 BAG1 BAHD1 BAP1 BAX BAZ1A BAZ2B BBC3 BBS7 BCAP29 BCAS1 BCL2L11 BCL3 BCL7B BCL9 BCLAF1 BDH2 BEAN1 BEX1 BFSP1 BHLHE40 BICC1 BIRC2 BIRC5 BLCAP BLM BLMH BLNK BMI1 BMP4 BMX BNC1 BOLA1 BPTF BRAP BRD1 BRD3 BRD4 BRD7 BRMS1 BRSK2 BST2 BTD BTG1 BTG3 BTN3A3 C10orf95 C11orf24 C11orf68 C14orf93 C17orf75 C1QBP C1R C1orf159 C21orf91 C2CD2 C5 C5orf15 CA10 CA14 CA4 CA5B CAB39 CAB39L CABP1 CACNA1A CACNG2 CACNG3 CALB1 CALB2 CALCOCO1 CALM3 CALML5 CAMK1G CAMKV CAND1 CAND2 CAPN1 CAPN11 CAPN5 CAPN7 CARD9 CARF CARM1 CASC3 CASP1 CASP2 CASP7 CASS4 CAVIN2 CBFA2T3 CBLB CBR3 CBS CCDC121 CCDC22 CCDC57 CCDC6 CCDC90B CCDC92 CCL2 CCL23 CCN4 CCNA1 CCNA2 CCNC CCND1 CCND3 CCNF CCNG1 CCNG2 CCNL2 CCR2 CCR4 CCR5 CCRL2 CCS CCT6A CCT6B CCT7 CD3G CD40 CD52 CD55 CD58 CD74 CDC123 CDC14A CDC25C CDC42BPB CDC42EP4 CDC50A CDCA4 CDCA8 CDH1 CDH10 CDH13 CDH2 CDH22 CDH3 CDH5 CDK1 CDK10 CDK11A CDK14 CDK2 CDK3 CDK5R1 CDK6 CDK8 CDKAL1 CDKL1 CDKN1A CDKN1C CDKN3 CEBPA CEBPD CEBPG CEBPZ CELSR1 CELSR3 CEMIP2 CENPF CENPN CENPQ CEP104 CEP164 CEP55 CEP63 CEP70 CEP72 CERK CERS2 CES1 CFAP44 CFAP69 CFAP74 CGRRF1 CHAF1A CHAF1B CHCHD3 CHD4 CHEK2 CHFR CHI3L1 CHKB CHM CHMP1A CHMP5 CHN1 CHN2 CHP1 CHP2 CHST11 CHST15 CHST3 CHUK CIB2 CIRSR CIT CKAP2 CKAP5 CKS2 CLASP2 CLBA1 CLDND1 CLEC10A CLEC16A CLEC2B CLINT1 CLN8 CLPX CLTA CLUH CMA1 CMPK1 CMTR1 CNGA1 CNIH1 CNIH3 CNKSR1 CNKSR2 CNN3 CNOT1 CNOT4 CNOT7 CNOT8 CNP COA1 COA3 COA4 COASY COG2 COL5A2 COL7A1 COL9A3 COLGALT1 COLQ COMP COPZ1 COPZ2 COQ2 COQ8A CORO1C CORT COX11 COX5A COX6B1 COX7A1 COX7A2 COXFA4 COXFA4L2 CPA3 CPED1 CPNE7 CPSF4 CPSF6 CPVL CRB1 CRBN CREBZF CRELD1 CRELD2 CRIP1 CROCC CRTAP CRYBG3 CRYL1 CRYZ CRYZL1 CSDC2 CSF2 CSF3 CSNK1D CSNK1G1 CSNK2A2 CSRNP2 CSRNP3 CST3 CSTA CTBP1 CTH CTNNB1 CTPS1 CTSC CTSH CTSW CUEDC1 CUEDC2 CUL4A CUL7 CUL9 CXCL1 CXCL12 CXCL8 CXCR4 CYB561D2 CYB5B CYP19A1 CYP1B1 CYP2R1 CYP4F11 DAG1 DARS1 DARS2 DBF4 DBN1 DBP DCAF17 DCBLD2 DCHS1 DCK DCLK2 DCTN2 DCTN3 DCTN6 DCX DDIT3 DDOST DDR1 DDX23 DDX39A DDX42 DDX46 DDX5 DECR1 DENND2D DENND4C DENND5B DEPDC5 DESI1 DGCR8 DGKA DGKG DGKZ DHDDS DHFR DHRS7B DHX16 DHX30 DHX40 DIPK2B DLAT DLD DLG2 DLGAP5 DLK2 DMAC2L DMXL1 DNAAF11 DNAAF5 DNAJA1 DNAJB6 DNAJB9 DNAJC1 DNAJC10 DNAJC2 DNAJC3 DNAJC9 DNASE1 DNASE1L1 DNM3 DNMBP DNMT1 DOCK2 DOCK3 DOCK4 DOCK6 DOHH DOP1A DOP1B DPEP2 DPF2 DPF3 DPM1 DPM3 DPP3 DPP4 DPP6 DPP8 DRAM1 DRAP1 DRG1 DSCAM DSCC1 DSTYK DTYMK DUSP12 DUSP14 DUSP4 DYM DYNC1LI2 DYNLL1 E2F2 E2F4 EBP ECD ECH1 ECHDC1 ECHS1 ECPAS EDC3 EDEM2 EED EEF1A1 EEIG1 EFCAB11 EFCC1 EFNA4 EFNB1 EFNB3 EFR3A EFR3B EGF EGLN1 EHD1 EHD4 EHMT1 EIF1 EIF1B EIF2AK3 EIF3B EIF3D EIF3F EIF3L EIF3M EIF4A3 EIF4EBP1 EIF4G2 EIF5A2 EIPR1 ELF1 ELK1 ELL2 ELMO2 ELOVL4 ELOVL6 ELP1 ELP5 EMC8 EMCN EML1 EML3 EMP2 EN1 ENDOG ENTPD1 EOGT EPB41L4A EPHB1 EPN3 EPRS1 ERAL1 ERBB2 ERCC3 ERGIC2 ERGIC3 ERH ERMP1 ERN1 ERO1A ERO1B ESPL1 ESR2 ESRRG ESYT1 ETHE1 ETNPPL ETS2 ETV4 ETV6 EVC EVL EVPL EXOC7 EXOSC4 EXOSC9 EXPH5 EXTL1 EYA3 EZH1 F3 FABP4 FADD FAF1 FAM110B FAM168A FAM20B FAM216A FAM32A FAM50A FAM50B FANCC FANCE FASTKD5 FAXDC2 FBN1 FBXL12 FBXL18 FBXO11 FBXO2 FBXO22 FBXO46 FBXO7 FCRL2 FDXR FECH FEN1 FERMT2 FGF14 FGF5 FGFBP1 FGFR2 FGFR3 FGR FHL3 FIBP FILIP1L FIRRM FJX1 FKBP10 FKBP14 FKBP3 FKBP9 FKTN FLCN FLII FLVCR2 FMNL1 FNDC3A FOXA1 FOXJ1 FOXJ3 FOXM1 FOXN3 FOXO4 FPR2 FPR3 FRMD4A FRS2 FRY FTH1 FUT1 FUT3 FZD10 FZD4 FZD5 G0S2 G6PD GAB2 GABARAPL1 GABARAPL2 GABBR1 GABBR2 GABPB1 GABRA1 GABRA2 GABRA3 GABRA4 GABRB1 GABRE GABRG2 GABRG3 GAD2 GADD45A GADD45B GAGE1 GAL GALE GALNT11 GAN GANAB GAR1 GART GASK1B GATA3 GCAT GCK GCLC GDAP2 GDF11 GDPD2 GDPD5 GFOD1 GFOD2 GGA1 GHR GID4 GINS4 GIT2 GLCE GLE1 GLRX GLRX3 GLS2 GLT8D2 GLUD2 GMDS GMEB2 GNA13 GNA15 GNAI1 GNAI2 GNB5 GNE GNG12 GNG4 GNPDA1 GNRH1 GOLGA5 GOLGA7 GOLGA8A GOLGB1 GOLPH3 GOLT1B GON4L GORASP2 GPATCH8 GPC1 GPER1 GPHN GPLD1 GPN3 GPR157 GPR183 GPR63 GPRASP1 GPX2 GPX3 GRAMD4 GRB2 GRIK1 GRIK4 GRIN1 GRK5 GRN GRPEL1 GRSF1 GRTP1 GSPT1 GSPT2 GSS GSTA3 GSTK1 GSTM3 GSTM5 GSTZ1 GTF2A2 GTF2B GTF2H5 GTF3C2 GTPBP2 GTPBP4 GUF1 GYS1 H2AC18 H2AC6 H2AZ1 H2BC21 H2BC5 H2BC9 H6PD HAND2 HAPLN1 HAUS4 HAUS5 HBB HDAC6 HDAC9 HDGFL3 HDHD3 HEBP2 HECTD3 HERC3 HERC6 HIBCH HIC1 HIC2 HINFP HIP1 HIPK2 HIVEP1 HK2 HLA-DPA1 HLA-DQB2 HLA-DRA HLA-E HLA-F HLTF HMBS HMCES HMG20A HMGB2 HMGCR HMGCS1 HMMR HMOX1 HNRNPA1 HNRNPA2B1 HNRNPD HNRNPUL1 HOPX HOXA1 HOXA6 HOXB3 HOXC6 HOXC8 HP HPCA HS2ST1 HSD17B14 HSD17B2 HSD17B6 HSD17B8 HSF2 HSF4 HSPA12A HSPA4 HSPA4L HSPB7 HSPB8 HSPD1 HTATIP2 HTR1E HUS1 HUWE1 HYAL2 HYOU1 IARS1 IBTK ICA1 ICAM1 ICAM3 ICMT ID2 IDE IDI1 IDUA IFI35 IFIH1 IFIT2 IFITM2 IFNAR1 IFT140 IFT22 IFT25 IFT38 IGBP1 IGF2R IGFBP3 IGFBP4 IGFBP6 IGHMBP2 IGSF3 IKBKE IKZF5 IL10 IL11RA IL13RA1 IL15 IL17RA IL17RB IL1B IL27RA IL3RA IL6ST IMP3 IMPA1 IMPDH2 INF2 ING1 INKA2 INPP5F INTS3 INTS8 IP6K1 IP6K2 IPCEF1 IPO5 IPO9 IQCK IQSEC2 IQSEC3 IRF7 IRF9 IRX5 ISG20L2 ITFG1 ITGA1 ITGA10 ITGA4 ITGA7 ITGA8 ITGB1BP2 ITGB2 ITGB6 ITIH2 ITIH5 ITPK1 ITSN1 JADE1 JADE2 JCAD JCHAIN JPT1 JTB KALRN KANSL2 KAT6B KAT7 KAZALD1 KCNA1 KCNAB1 KCNAB3 KCNB1 KCNC4 KCNH6 KCNIP2 KCNJ2 KCNJ6 KCNJ9 KCNK1 KCNK10 KCNK12 KCNK15 KCNK2 KCNMB1 KCNMB4 KCNN3 KCNV1 KCTD17 KCTD20 KCTD5 KDELR2 KDM3A KDM3B KDM5A KDM5B KDM5C KDM6A KDR KEAP1 KIAA0753 KIAA1549L KIF11 KIF14 KIF1A KIF20B KIF22 KIF23 KIF2C KIF5B KIF5C KIT KL KLF12 KLF13 KLF2 KLF4 KLF6 KLF8 KLF9 KLHDC3 KLHL12 KLHL18 KLHL21 KLHL24 KLHL3 KLHL9 KLK1 KLKB1 KMT2A KNL1 KNOP1 KPNA2 KRIT1 KRR1 KRT10 KRT6A LACTB2 LAG3 LAGE3 LAMA3 LAMA5 LAMB2 LAMP1 LAMTOR2 LAP3 LAPTM4B LARP6 LARS2 LASP1 LATS1 LAX1 LBH LBR LCMT1 LCN2 LDAH LDB1 LEMD3 LEPR LFNG LGALS8 LGMN LHX2 LIG1 LILRB4 LIN37 LLGL1 LMAN2 LMBR1L LMBRD1 LMNB1 LMNB2 LMOD1 LMTK1 LONP1 LONRF3 LPAR2 LPAR6 LPGAT1 LPL LRCH3 LRP10 LRP2BP LRP3 LRRC2 LRRC47 LRRN2 LRRTM4 LSG1 LSM2 LSM3 LSM4 LSM6 LSM7 LSM8 LSP1 LSS LTF LUZP2 LXN LY6G6C LY9 LYN LYPLA1 MAB21L4 MACO1 MACROD1 MACROH2A2 MADCAM1 MAFG MAG MAGED1 MAGEL2 MAGOHB MAL MAMLD1 MAN1A1 MAN1A2 MAN2B1 MAN2B2 MAN2C1 MANEA MANSC1 MAOA MAP1B MAP1LC3B MAP2 MAP2K5 MAP2K7 MAP3K11 MAP3K2 MAP3K3 MAP4K2 MAP4K5 MAP9 MAPK3 MAPKAPK2 MAPKBP1 MAPRE3 MARF1 MARK2 MARK3 MAST1 MAST2 MAST3 MAU2 MBD1 MBNL1 MBNL2 MBOAT7 MBTPS1 MCAM MCC MCF2L MCM4 MCM5 MCOLN1 MCOLN3 MCPH1 MDH1 MDM4 MDN1 ME1 ME2 MED1 MED14 MED17 MED24 MED27 MED28 MEF2C MELK MEN1 MEPCE METAP1 METRN METTL16 METTL17 METTL8 MFAP1 MFAP4 MFGE8 MGAT2 MGST2 MICA MICALL1 MICALL2 MID2 MILR1 MINDY1 MINDY2 MINPP1 MKI67 MLANA MLLT11 MMD MMP1 MMP12 MMP17 MMP24 MMP28 MMRN2 MMUT MOB3B MOCS1 MORC3 MPHOSPH9 MPP2 MPRIP MPZL1 MR1 MREG MRFAP1L1 MRM2 MRPL12 MRPL16 MRPL19 MRPL23 MRPL40 MRPL42 MRPL44 MRPL46 MRPL58 MRPS11 MRPS16 MRPS22 MRPS30 MRPS7 MRTO4 MS4A2 MSL1 MSL3 MSR1 MSRA MTERF4 MTMR11 MTMR3 MTNAP1 MTOR MTUS2 MUC1 MUTYH MVP MX1 MYBL1 MYBPH MYC MYCBP2 MYCL MYH7B MYL4 MYL6B MYLK MYO1C MYO5A N4BP2L1 NAB2 NABP2 NACAD NADK NAGK NAGPA NALF1 NAMPT NAP1L1 NBAS NBEAL2 NCAN NCAPD2 NCKIPSD NCOA2 NCOA4 NCR3 NCS1 NDC80 NDNF NDUFA3 NDUFAF1 NDUFB3 NDUFB7 NDUFB8 NDUFC1 NDUFS4 NECAB2 NEDD4L NEIL1 NEK3 NELFCD NELL1 NELL2 NEU3 NEUROD2 NF1 NFATC3 NFATC4 NFE2L2 NFE2L3 NFIC NFIL3 NFIX NFKBIA NFKBIB NFKBIE NFKBIL1 NFS1 NGDN NGFR NGRN NHEJ1 NHP2 NIN NIPA2 NIPAL2 NIPAL3 NIT1 NIT2 NKRF NLGN4X NLK NMD3 NME7 NMRK1 NNT NOAZFP NOC2L NOC3L NOL9 NOLC1 NOP16 NOS3 NOTCH1 NOTCH2 NOTCH4 NOVA2 NOX4 NPC1 NPC2 NPL NPLOC4 NPM3 NPR2 NPR3 NPRL3 NPTN NPY NR0B2 NR1H2 NR2E1 NR2F2 NR3C1 NR3C2 NR5A2 NRDC NRDE2 NRG2 NRIP1 NRSN2 NSMAF NSUN3 NT5E NTF3 NTSR2 NUCB2 NUDT18 NUDT9 NUP107 NUP37 NUP58 NUP62 NUPR1 NXF1 NXPH3 NXPH4 NXT2 NYNRIN OAZ2 OCRL ODF2 OGA OGDHL OGFR OLFM1 OLFML2B OLR1 OMD OPRL1 OPTN OR10H3 OR12D3 ORC1 ORC2 ORC3 OSBP2 OSBPL11 OSBPL2 OSGIN1 OSTF1 OTUB1 OXCT1 OXTR P2RX1 P4HB P4HTM PACC1 PACSIN3 PALLD PALM PALS1 PANK3 PAPOLA PARD3 PARD6A PARM1 PARP11 PAX3 PAX8 PBXIP1 PCBD1 PCDHB6 PCDHGA3 PCGF2 PCK2 PCLAF PCMTD2 PCNX2 PCSK2 PCSK6 PCYOX1L PCYT1A PCYT1B PDCD4 PDCD5 PDCD6IP PDE1B PDE6B PDE7B PDGFB PDGFC PDGFRL PDHA1 PDHX PDK2 PDLIM2 PDP1 PDPK1 PDPN PDSS1 PDXK PDYN PDZD7 PEBP1 PECR PEF1 PEG3 PELO PEX10 PEX11A PEX11B PEX2 PEX5L PFAS PFDN5 PFKL PFKM PGBD5 PGGHG PGLYRP4 PGM1 PGPEP1 PHB1 PHC2 PHF1 PHF2 PHF21A PHGDH PHIP PHKG2 PI3 PI4K2A PIAS4 PIEZO1 PIGB PIGC PIGF PIGG PIGN PIGO PIGR PIK3C2A PIK3R3 PIM2 PIN4 PINK1 PIP4K2B PKD1 PKD2 PKIG PLA2G15 PLA2G7 PLA2R1 PLAAT4 PLAC8 PLAGL2 PLCB3 PLCG2 PLCH2 PLEKHA2 PLEKHA6 PLEKHJ1 PLEKHO1 PLK1 PLOD1 PLOD3 PLPPR4 PLS1 PLSCR1 PLTP PLXNA1 PLXNA3 PLXNB3 PMAIP1 PMF1 PML PMP2 PNKP PNMA8A PNMT PNOC PNPLA2 PNPLA3 PNPLA4 PNPO POLD3 POLD4 POLDIP2 POLE2 POLI POLM POLR1C POLR1F POLR2G POLR2H POLR3C POLR3G POLR3K POMP POMT1 POP4 POSTN POU6F1 PPA1 PPARD PPAT PPBP PPCDC PPFIBP1 PPIA PPIC PPIH PPOX PPP1CB PPP1R12B PPP1R13B PPP1R14B PPP1R15A PPP1R16B PPP1R37 PPP1R8 PPP2CA PPP2R2A PPP4C PPP4R2 PPP6R3 PPRC1 PRAF2 PRAMEF10 PRC1 PRDM1 PRDM10 PRDM13 PRDM2 PRDM4 PRDM5 PRDX1 PRDX4 PRELP PREPL PRIM1 PRKAG1 PRKCD PRKCG PRKCH PRKCQ PRMT1 PRMT7 PRNP PROS1 PROX1 PROZ PRPF31 PRPF38B PRPF40A PRPH2 PRPS1 PRR15L PRR16 PRRX2 PRSS23 PRUNE1 PSAT1 PSIP1 PSKH1 PSMA4 PSMA6 PSMB3 PSMB4 PSMB8 PSMC2 PSMC3IP PSMD3 PSMD8 PSME1 PSMG2 PSRC1 PSTPIP2 PTBP1 PTGES PTGS2 PTK2B PTMA PTOV1 PTP4A3 PTPN2 PTPN21 PTPN3 PTPRCAP PTPRK PTPRN PTPRN2 PTPRO PTTG1 PUDP PUS3 PUS7 PUS7L PXMP2 PXN PYCARD PYCR1 PYCR3 PYGL QSOX1 RAB11A RAB11FIP1 RAB11FIP5 RAB21 RAB23 RAB29 RAB31 RAB32 RAB35 RAB38 RAB4A RAB5C RAB9A RABAC1 RABGGTA RABGGTB RACGAP1 RACK1 RAD23B RAD51 RAD52 RAE1 RALGPS1 RANBP1 RANBP10 RANGAP1 RAPGEF4 RAPSN RARG RARRES2 RASA4 RASSF1 RASSF7 RB1CC1 RBBP7 RBBP8 RBKS RBM14 RBM25 RBM5 RBM8A RBMS2 RBP4 RCN1 RCN2 RCOR3 RDH11 RECQL5 RELB RENBP REPIN1 RER1 RERE RESF1 REX1BD RFC2 RFK RFNG RFX3 RGN RGS4 RGS7 RHBDL1 RHCE RHEB RHOA RHOBTB2 RHOF RHOT1 RHOT2 RIC3 RIC8A RIC8B RIF1 RIMS2 RIPK1 RIT1 RIT2 RMDN3 RNASE6 RNASEH1 RNASEH2A RNASEL RNF103 RNF121 RNF122 RNF170 RNF208 RNF34 RNF43 RNF5 RNFT1 RNFT2 RNH1 RNMT RNPS1 ROBO4 ROCK1 ROCK2 ROGDI RPA1 RPA2 RPAP3 RPH3A RPL10 RPL10A RPL12 RPL13A RPL15 RPL29 RPL35 RPL35A RPL36AL RPL39L RPL4 RPL41 RPL5 RPLP0 RPLP1 RPLP2 RPN2 RPP30 RPS14 RPS15A RPS23 RPS27 RPS27A RPS27L RPS3A RPS4X RPS6KA6 RPS6KB2 RPS6KC1 RPSA RRAGA RRM2 RRP1 RRP15 RRP1B RRP8 RRS1 RSBN1 RSF1 RSL1D1 RSRC2 RSRP1 RTN3 RTRAF RUBCN RUNDC3A RUSC2 RWDD3 RXYLT1 RYBP RYR1 S100A11 S100A2 S100A3 S100PBP S1PR5 SACK1E SACS SAMD14 SAP130 SCAF8 SCAMP5 SCARF1 SCCPDH SCLY SCN3B SCNN1B SCYL3 SDC2 SDC4 SDF4 SDHAF3 SEC11A SEC13 SEC16A SEC23A SEC23IP SEC31A SEC61A1 SEC61B SEC63 SEH1L SEL1L3 SELENOW SELL SELP SEMA3A SEMA3G SEMA5A SEMA6A SEMA6D SENP3 SEPHS1 SEPHS2 SERP1 SERPINB5 SERPINB7 SERPINB9 SERPINE1 SERTAD3 SESN1 SETD1A SETD4 SETX SEZ6L2 SF3A1 SF3B5 SFPQ SFXN1 SGCB SGCD SGK2 SGSH SGSM3 SH2D2A SH3BP2 SH3BP5 SH3GLB1 SH3TC2 SHCBP1 SHLD2 SHMT2 SHOX2 SHROOM2 SIAH2 SIGLEC8 SIGLEC9 SIGMAR1 SIPA1L1 SIRT3 SIRT4 SIRT6 SKIC8 SLC12A9 SLC13A3 SLC19A2 SLC1A3 SLC1A4 SLC24A2 SLC25A11 SLC25A14 SLC25A44 SLC27A2 SLC27A5 SLC27A6 SLC28A3 SLC30A1 SLC33A1 SLC35C1 SLC35F2 SLC37A4 SLC39A6 SLC3A2 SLC4A1AP SLC66A2 SLC68A1 SLC6A14 SLC6A8 SLC7A4 SLC7A8 SLC8A1 SLC9A2 SLC9A7 SLCO2A1 SLCO3A1 SLCO4C1 SMAD7 SMARCB1 SMARCD1 SMARCD3 SMARCE1 SMC3 SMG9 SMPD1 SMPD2 SMS SMYD5 SNAPC1 SNED1 SNRNP200 SNRNP35 SNRPA SNRPB2 SNRPD1 SNRPD3 SNRPN SNUPN SNW1 SNX11 SNX27 SNX4 SNX6 SOBP SOCS2 SOD1 SOD3 SORBS3 SORD SOX10 SOX13 SOX17 SOX4 SP110 SP140L SPAG5 SPAG9 SPART SPATA2 SPATA7 SPCS1 SPDL1 SPHK1 SPINT1 SPINT2 SPRY2 SPSB3 SPTB SPTBN2 SPTBN5 SPTLC1 SPTLC2 SQOR SRC SREBF1 SREK1 SREK1IP1 SRM SRP54 SRP72 SRPRA SRR SRRD SRRM1 SRSF10 SRSF3 SRSF4 SRSF7 SS18 SSBP1 SSBP2 SSBP3 SSH3 SSRP1 SSX7 ST3GAL2 ST6GALNAC2 ST7 ST8SIA3 STAMBP STAP2 STARD13 STARD8 STAT2 STAT6 STAU2 STIMATE STK10 STK24 STK25 STMN1 STMN3 STN1 STRADA STUM STX16 STYK1 SUCLG2 SUGCT SUPT16H SUPT20H SUPT6H SUV39H1 SV2B SYDE1 SYF2 SYK SYNCRIP SYNE2 SYNGR2 SYNJ1 SYNRG SYP SZT2 TACC3 TAF1 TAF4B TAF6L TAGLN2 TANC2 TARBP2 TARDBP TARS1 TASOR TASOR2 TATDN2 TAX1BP1 TBC1D17 TBC1D30 TBC1D31 TBC1D4 TBC1D9B TBP TBPL1 TBX2 TBXA2R TCEA1 TCEA2 TCERG1 TCF3 TCIM TCTN1 TCTN3 TDG TDP1 TEAD3 TEF TEK TENM3 TENT5C TEP1 TERF2IP TES TEX261 TF TFAP2A TFEB TFPI TGDS TGFA TGFB3 TGFBR2 TGM3 THAP7 THBS1 THBS2 THBS4 THTPA THUMPD2 THY1 TICAM1 TIMM10 TIMM13 TIMM17B TIMM44 TIMM8A TIMP2 TIMP4 TIPIN TK1 TK2 TLE5 TLK1 TLR3 TLR7 TM2D1 TM4SF1 TMA16 TMBIM1 TMCO1 TMED3 TMED9 TMEFF1 TMEM109 TMEM131 TMEM132A TMEM140 TMEM14B TMEM176A TMEM183A TMEM230 TMEM258 TMEM33 TMEM38B TMEM43 TMEM50A TMEM70 TMEM97 TMPO TMX1 TNC TNFAIP3 TNFRSF10B TNFRSF10C TNFRSF12A TNFRSF1A TNFRSF21 TNFRSF9 TNFSF14 TNFSF8 TNFSF9 TNNI3K TOB2 TOMM70 TOP2A TOP2B TOR1AIP1 TOR3A TOX4 TP53BP2 TP73 TPBG TPO TPP1 TPPP3 TPRKB TPX2 TRA2B TRAK2 TRAM2 TRAP1 TRAPPC10 TRAPPC13 TRAPPC6A TREM1 TRHDE TRIAP1 TRIB1 TRIM13 TRIM15 TRIM21 TRIM23 TRIM28 TRIM29 TRIM3 TRIM32 TRIM46 TRIM5 TRIM52 TRIM66 TRIP11 TRIP12 TRMT1 TRMT112 TRMT13 TRO TRPM1 TSC22D3 TSHZ2 TSKS TSLIG3A TSNAXIP1 TSPAN2 TSPAN31 TSPAN4 TSPAN8 TSPYL1 TSPYL2 TSR3 TTC13 TTC19 TTC28 TTC3 TTK TTLL7 TUBA1B TUBA4B TUBA8 TUBB TUBB3 TUBB4B TUBG2 TUBGCP5 TUFT1 TUT1 TWF2 TWSG1 TXLNA TXNIP TXNL4A TXNL4B TXNRD1 TYW2 U2SURP UAP1 UBA5 UBAC1 UBE2A UBE2D2 UBE2E1 UBE2H UBE2K UBE2S UBE2V2 UBE2Z UBE3B UBL4A UBR7 UBXN4 UCHL1 UCHL5 UCK2 UEVLD UFC1 UGCG UGGT1 UGP2 ULBP2 ULK1 UMPS UNC5C UQCR11 UQCRC1 URB1 USH1C USP1 USP10 USP15 USP18 USP34 USP48 UTP11 UTP18 UTP20 UTP3 UTP6 VAMP8 VAPB VAV2 VCP VCPIP1 VDAC1 VDAC2 VDAC3 VDR VEGFC VGLL4 VPS11 VPS13B VPS28 VPS35 VPS35L VPS37C VPS45 VPS53 VPS72 VRK1 VSIG10 VTN VWA1 VWA8 WBP4 WDR1 WDR12 WDR18 WDR43 WDR46 WDR55 WDR7 WFDC2 WIPF2 WIPI1 WNT6 XBP1 XK XPC XPO1 XPO4 XPOT XRCC1 YEATS4 YIF1A YIPF3 YIPF4 YIPF5 YME1L1 YTHDF1 YTHDF2 YWHAH ZBED2 ZBED8 ZBTB11 ZBTB17 ZBTB43 ZBTB7B ZC2HC1C ZC3H11A ZCCHC24 ZCCHC8 ZER1 ZFP2 ZFP36 ZFR2 ZFTRAF1 ZFYVE21 ZFYVE26 ZHX2 ZKSCAN4 ZMIZ1 ZMYND11 ZMYND8 ZNF10 ZNF106 ZNF112 ZNF117 ZNF124 ZNF132 ZNF134 ZNF140 ZNF154 ZNF174 ZNF175 ZNF225 ZNF235 ZNF236 ZNF254 ZNF263 ZNF268 ZNF273 ZNF274 ZNF277 ZNF280B ZNF318 ZNF331 ZNF335 ZNF34 ZNF350 ZNF408 ZNF415 ZNF440 ZNF442 ZNF446 ZNF451 ZNF506 ZNF510 ZNF516 ZNF557 ZNF589 ZNF593 ZNF606 ZNF609 ZNF614 ZNF623 ZNF668 ZNF672 ZNF696 ZNF710 ZNF711 ZNF74 ZNF750 ZNF75D ZNF79 ZNF821 ZNF83 ZNHIT3 ZSCAN12 ZSCAN9 ZWILCH
